Gene lists read by software from the paper's tables and supplementary files (Rummagene). Names were converted to human gene symbols, whatever the organism studied; row order is not kept.

Genes (209): OCRL, PIM2, HMGN5, ABCB7, FAM199X, STARD8, FMR1, KLHL13, MAGED1, PRKX, ALG13, WDR45, ATP6AP2, EBP, GEMIN8, ACOT9, UBQLN2, LAS1L, BCOR, TBC1D25, GPKOW, NAA10, HPRT1, HUWE1, UPRT, AIFM1, ZRSR2, ATRX, GPRASP1, S100G, MOSPD2, GDPD2, FHL1, PDK3, DYNLT3, TSR2, ARHGAP6, PLXNA3, IDH3G, PGRMC1, NKAP, PIGA, GPC4, MORC4, ATP11C, BRWD3, TFE3, WDR13, MAOB, MTM1, MAGIX, TSPAN7, DIAPH2, GABRE, SMC1A, MID2, MAGED2, EMD, SLC16A2, RENBP, TBL1X, ARMCX1, PHF6, PRPS2, RBMX, NSDHL, OTUD5, XIAP, HSD17B10, MSL3, FOXO4, ENOX2, MMGT1, DLG3, IRAK1, FUNDC2, PHF8, KDM5C, IGBP1, BEX1, PDZD11, TCEAL1, TMSB4X, SYAP1, MAOA, ELK1, DNASE1L1, MBTPS2, BCORL1, SMS, OGT, CHM, UPF3B, PHKA1, IDS, PBDC1, RPGR, HCCS, TXLNG, TAF9B, SHROOM2, PJA1, SH3BGRL, PRDX4, TCEANC, EFNB1, RP2, IQSEC2, ELF4, TSC22D3, ARAF, SAT1, PLS3, ATP7A, FLNA, ZDHHC9, TRMT2B, AMER1, FAM3A, PRPS1, MTMR1, SHROOM4, REPS2, TBC1D8B, ABCD1, ARHGEF6, JADE3, RAB9A, MSN, GLA, TMEM164, MED14, FANCB, BCAP31, RBM10, CTPS2, PRAF2, CDKL5, NALF2, GRIPAP1, VBP1, PDHA1, ARMCX3, UBL4A, CLCN5, MECP2, NUDT10, PIN4, SLC6A8, GPRASP3, BEX2, TSPYL2, TAF1, KLF8, ARHGAP4, FTSJ1, POLA1, OPHN1, HAUS7, YIPF6, NDUFB11, SLC9A6, TMEM185A, TCEAL8, SLC10A3, LAMP2, EGFL6, ZMYM3, CD99L2, UBA1, ACSL4, IKBKG, HTATSF1, MAGEH1, FAM50A, PRRG1, CDK16, GDI1, CUL4B, GK, ACE2, MAGT1, SNX12, COL4A5, PRICKLE3, KLHL15, AP1S2, RPS6KA3, GNL3L, RBBP7, GPM6B, RPS4X, PRRG3, CCDC120, SLC35A2, EIF1AX, L1CAM, OFD1, RBM3, MED12, ZMAT1, RLIM, HDAC6, USP11, BRCC3, CASK, HCFC1, UTP14A, DDX3X
Column: mmc2.xlsx-XCI_escape_genes_AT2-Supplemental_Table_1_List_of_XCI_escape_genes_in_female_AT2s_that_escape_according_to_the_confidence_interval_calculation
Caption: XCI at a 99% confidence with a p-value cutoff of 0.01 (Figure 3C and **Table S1**)  Table S1. List of XCI escape genes in female AT2s that escape according to the confidence interval calculation

Paper: PMC9968984
